Gene lists read by software from the paper's tables and supplementary files (Rummagene). Names were converted to human gene symbols, whatever the organism studied; row order is not kept.

Genes (10): ABCC3, CACNA1G, CASP9, COP1, DACT1, FAIM2, MMP9, NTS, PCDHGA11, SLC22A3
Column: v1.xml-Table_3-Entrez_Symbol

Paper: PMC3273303
